Paper: PMC9304680
Source: Rummagene, which extracts columns of genes from supplementary tables. Genes are given as human symbols even where the study used another organism, and not in the table's order.

Column: mmc1.docx-1-Proteomics_abbreviations
Caption: Multimedia component 1
Genes (77): PEX6, GLRX3, ACOT12, CTSO, CTSD, FABP4, PGK2, MT-CO1, CTSL, SOD2, GPX4, ELOVL6, FABP2, ECH1, LAMP2, LPIN2, UQCRB, PEX14, DGAT2, ACACA, ACOT8, SCD, MSRA, UQCR10, ELOVL1, CAT, NDUFV2, PEX26, CTSS, FASN, M6PR, MLXIPL, SLC27A4, CD36, DGAT1, MT-ATP8, TXNDC17, GK, ACOT4, NDUFB4, PCK2, ELOVL2, NQO1, ECHS1, HADHA, MT-ND5, HMOX1, ELOVL5, ABCD2, GLRX, SOD3, SLC25A17, ACLY, TECR, MAVS, PDIA6, PEX5, FADS2, ACSL4, NDUFS3, G6PC1, SOAT2, AGPAT3, NDUFS8, FADS1, PEX3, CTSB, SCAP, PEX7, NDUFA3, SOD1, MPO, ABCD1, TXNDC5, PEX19, ECHDC3, ATP5MG

Column: mmc1.docx-2-Gene
Caption: Multimedia component 1
Genes (30): GPX4, SDHA, CPT1A, COX4I1, CAT, MT-ND5, NDUFA9, GPX1, MT-CO1, HMOX1, SOD2, HPRT1, MT-CYB, TFEB, PPARA, TBP, UQCRC2, LAMP1, ECHS1, YWHAZ, ACOX1, LAMP2, MT-ATP6, ATP5MC1, ATP6V1A, PEX14, ACOT2, ATP6V1H, SOD1, NQO1
